Source: Rummagene, which extracts columns of genes from supplementary tables. Genes are given as human symbols even where the study used another organism, and not in the table's order.

Genes (11): ACD CTC1 DKC1 NAF1 NHP2 NOP10 PARN RTEL1 TERT TINF2 WRAP53
Column: v1.xml-Table_II-Symbol

Paper: PMC5685909
